Source: Rummagene, which extracts columns of genes from supplementary tables. Genes are given as human symbols even where the study used another organism, and not in the table's order.

Genes (6): ANXA1 ITGAM KCNN4 NLRP3 S100A12 STING1
Column: fmed-08-738850.nxml--Unnamed_0
Caption: KD and allowed to identify potential therapeutic targets for KD, they are listed in **Table 3**  Potential therapeutic target for Kawasaki diseaseS100A12Platelet miR-223 or VSMC PDGFRβANXA1NLRP3ITGAMJAK/STATSTINGKCa3.1

Paper: PMC8669475
